Paper: PMC9505752
Source: Rummagene, which extracts columns of genes from supplementary tables. Genes are given as human symbols even where the study used another organism, and not in the table's order.

Column: CTM2-12-e1013-s001.docx-0-Protein
Caption: As shown in Table **S1**  Supporting Information  Click here for additional data file
Genes (24): NOP10 PHF6 PRRC1 GBP2 AP4E1 CHMP7 PATL1 RPP40 TMUB1 HMGN5 TRIT1 GGH ACSF2 UBL5 ISOC1 FXR2 PAK4 HPS6 SLC30A7 RING1 DDX24 SAFB H1-0 CPSF1

Column: CTM2-12-e1013-s001.docx-0-Protein_1
Caption: As shown in Table **S1**  Supporting Information  Click here for additional data file
Genes (24): POLR2C AGL EPN1 PTH2 SAFB2 FRG1 STAT6 AQR STX12 HEXA UQCR10 CENPU MGME1 RRP1B OSBP GLMN NUBP2 BAX VAMP3 OSGEP SYMPK SEPTIN5 CBX8 LEMD3

Column: CTM2-12-e1013-s001.docx-0-Protein_2
Caption: As shown in Table **S1**  Supporting Information  Click here for additional data file
Genes (24): MPHOSPH10 CAB39 CPSF2 AS3MT SCRN2 ADD1 CSPG4 RTKN FHOD1 ACTG1 RDH10 CPT2 BCAS2 MVP ARAP1 UBE4A PLRG1 CLIP1 SPRY4 CISD1 FLOT1 UBE4B GNE CETN2

Column: CTM2-12-e1013-s001.docx-0-Protein_3
Caption: As shown in Table **S1**  Supporting Information  Click here for additional data file
Genes (22): AP2S1 COPS7A RRAS TFB1M DAG1 CPNE1 MSRB3 INTS7 WDR5 MYH14 RTCA NOP53 OXA1L CAP2 PEX14 DHFR GAMT PPIF THOP1 PUM3 NUBP1 CERS2

Column: CTM2-12-e1013-s001.docx-1-Protein
Caption: As shown in Table **S1**  Supporting Information  Click here for additional data file
Genes (24): DCPH1 ECI1 TBK1 SSU72 SCYL1 ERP44 RAB10 ACAT1 IPO9 THEM6 ATF1 LRBA GCAT GMPPB RHOT2 IRF3 COPS7B OAT ACTC1 SUMO2 SCFD1 PPIL4 TSEN34 IDH3G

Column: CTM2-12-e1013-s001.docx-1-Protein_2
Caption: As shown in Table **S1**  Supporting Information  Click here for additional data file
Genes (20): SVIL VAT1 DDX41 RAB2A RAP1A ERAP1 ECH1 POLR1C GALK1 UBE2A HK1 ZNG1A GALE MOB1A SNTB2 RPE BCAT2 PML CD276 SORBS3

Column: CTM2-12-e1013-s001.docx-1-Protein_3
Caption: As shown in Table **S1**  Supporting Information  Click here for additional data file
Genes (20): RAB4A CRTAP GBF1 CDC42 NFKB2 GON7 BPNT1 PLD3 MPZL1 HADHB H2AC25 SKIC8 GCDH WDR77 MMS19 DOCK7 RAB32 ZPR1 NFU1 GYS1

Column: CTM2-12-e1013-s001.docx-2-Protein
Caption: As shown in Table **S1**  Supporting Information  Click here for additional data file
Genes (22): NLRP2 P4HA2 NR2E3 DUS3L ISCU ASAH1 ATG3 KNSTRN MAGT1 RBBP9 PPIL1 ACOT7 UBTF TAF5 NELFB HARS1 ACSL1 FLII PYGL MYDGF TMED7 NEK9

Column: CTM2-12-e1013-s001.docx-2-Protein_1
Caption: As shown in Table **S1**  Supporting Information  Click here for additional data file
Genes (22): IPO4 SNRPD1 MAVS ATP5MG SEC63 AP2A1 TTC9C SURF4 DNPH1 ZW10 POLDIP3 GNS SAMM50 MRI1 NCS1 TPD52 RBM42 IGF2R SACM1L QKI PHB1 AMPD2

Column: CTM2-12-e1013-s001.docx-2-Protein_2
Caption: As shown in Table **S1**  Supporting Information  Click here for additional data file
Genes (21): AP1M1 TYRP1 FYCO1 TMED5 PDCD6 BIN1 FAM3C SELENOH TPP2 RDH13 EHD1 PIN1 RTRAF AP3B1 LIN7C HADHA CMC2 LIMS4 COPG2 HNRNPF NUDT3

Column: CTM2-12-e1013-s001.docx-3-Protein
Caption: As shown in Table **S1**  Supporting Information  Click here for additional data file
Genes (24): RAB1A COASY TRA2B GFPT2 GRWD1 PHB2 LSM5 DHX16 UCHL1 CWF19L1 BAG3 CTBP1 RAB21 HYOU1 OSTC ACTN4 AIFM1 ILKAP SLIRP DLD VAMP7 ESYT2 FKBP8 NUDT5

Column: CTM2-12-e1013-s001.docx-3-Protein_1
Caption: As shown in Table **S1**  Supporting Information  Click here for additional data file
Genes (29): ATP5PD MFAP1 IKBKG THOC2 VPS16 CNDP2 SARNP PSME1 RRBP1 TECR TDRKH MT-CO2 PPP4C NXF1 UQCRC1 DNPEP AP2A2 CIP2A NTPCR MLEC CLPB RAB13 TWF2 UAP1 SRRM2 ALDH18A1 CISD2 MCM5 OPA1

Column: CTM2-12-e1013-s001.docx-3-Protein_2
Caption: As shown in Table **S1**  Supporting Information  Click here for additional data file
Genes (23): ARPC4 MCTS1 CNOT1 PGM3 KRR1 PMPCB SDHB COPZ1 EMC2 NDRG3 STK26 PSMD5 PSPC1 GRTP1 CLN6 MAIP1 DNM1L DSG2 LETM1 DOHH HMGA1 PGM2 PPIC

Column: CTM2-12-e1013-s001.docx-3-Protein_3
Caption: As shown in Table **S1**  Supporting Information  Click here for additional data file
Genes (25): PPP1CB KIF4A TIMM44 PRPS2 STX17 PPP4R1 ILF2 SNRPD3 FBXO2 EDC4 ELP3 BNIP1 TMA16 PDS5B ASNS TOMM40 AAAS NPC2 ELOC CLINT1 MYO1C ABCF3 COPE AHCY NUMA1

Column: CTM2-12-e1013-s001.docx-4-Protein
Caption: As shown in Table **S1**  Supporting Information  Click here for additional data file
Genes (21): RBM3 UHRF2 COPS6 NSA2 HSD17B10 SNX2 STRN4 TIGAR CDK1 PHGDH DNMBP CUL3 SRP14 ORC2 TBCD MSH2 PGAM5 MCMBP MRE11 BLVRB PBDC1

Column: CTM2-12-e1013-s001.docx-4-Protein_1
Caption: As shown in Table **S1**  Supporting Information  Click here for additional data file
Genes (23): RFFL MICOS13 DDOST MBOAT7 CSTF2 MYL1 SMC2 CTR9 ACOX1 CUL1 PREP NUP35 BLMH VDAC1 ERO1A SSBP1 PPP1R2 AHCTF1 CDK9 HNRNPR GMFB KIF5B BAG6

Column: CTM2-12-e1013-s001.docx-4-Protein_2
Caption: As shown in Table **S1**  Supporting Information  Click here for additional data file
Genes (22): TLN1 KIF23 TXNRD2 MTX1 AP3S1 RAB1B MCM7 UFC1 BTAF1 AUP1 NONO UPF1 NUCB2 BROX PEPD UBE2S XPOT NMI UCHL3 DDAH2 CBX1 TPM2

Column: CTM2-12-e1013-s001.docx-4-Protein_3
Caption: As shown in Table **S1**  Supporting Information  Click here for additional data file
Genes (25): SRSF2 MAT2B DDX46 PSMD7 MYG1 NPM3 ECI2 IST1 TIMM9 NAT10 MANF ALDH5A1 CUL5 HMGB2 CYB5B RCC1 UBAP2 PRKRA SFXN1 SMU1 CCAR1 UBE2H NOP56 OGA PRDX5

Column: CTM2-12-e1013-s001.docx-5-Protein_3
Caption: As shown in Table **S1**  Supporting Information  Click here for additional data file
Genes (27): LYRM7 DDB1 FMC1 PCM1 DDX17 PPIB FTO EIF3H CD59 PCNA KTN1 EMC7 PSIP1 CCT6A ARMC9 RPN1 COX5B PFDN4 KHSRP RAN POLR3C ACOT1 PAAF1 PSME2 TP53 RPN2 AP2B1

Column: CTM2-12-e1013-s001.docx-6-Protein
Caption: As shown in Table **S1**  Supporting Information  Click here for additional data file
Genes (25): DFFA EIF2D PTCD3 EIF1 MRTO4 VDAC2 SRP54 NOC4L SEPTIN9 ACTN1 PRDX2 PAF1 ARF4 ARL6IP5 GRSF1 STAT1 AGK IGBP1 RAB6A PSMG3 SPTBN1 PARD6B PARP1 NCBP1 RAB18

Column: CTM2-12-e1013-s001.docx-6-Protein_2
Caption: As shown in Table **S1**  Supporting Information  Click here for additional data file
Genes (21): PNKP VPS4A LSM12 SMC4 TOP2B UBR4 HNRNPC LSM4 AP1S1 GMDS GSTO1 EIF3D CEP43 FIS1 RO60 LMAN2 DECR2 EIF3L LMAN1 CLPP ILK

Column: CTM2-12-e1013-s001.docx-7-Protein
Caption: As shown in Table **S1**  Supporting Information  Click here for additional data file
Genes (22): DHX9 GGCT PTS PGM1 HACL2 DHX30 CPNE2 HDAC1 ACAD9 SF3B2 SMC3 ANXA7 NLE1 HNRNPM MTPN UBE2I WDR26 HEBP2 TEX10 SEC13 GPHN PLIN3

Column: CTM2-12-e1013-s001.docx-7-Protein_2
Caption: As shown in Table **S1**  Supporting Information  Click here for additional data file
Genes (27): FLNB RNF25 BUB3 AP3M1 HAT1 PDCD5 RAP1GDS1 SLC25A10 G3BP2 CAND1 AIMP2 RAB6B TPD52L2 COPS8 COTL1 PARVA HNRNPU IDH3A PSMD6 MTCH2 PGK1 GHITM RAB34 DCAF8 PDCD11 UPP1 CDK5

Column: CTM2-12-e1013-s001.docx-7-Protein_3
Caption: As shown in Table **S1**  Supporting Information  Click here for additional data file
Genes (20): UFD1 PRPF19 MCM2 ARCN1 DCTN1 RSRC2 NUTF2 MCM4 HBS1L GOSR1 VASP TIMM50 RAB5B AAMP MOGS CUL2 SKP1 PFDN5 SRSF5 CHD4

Column: CTM2-12-e1013-s001.docx-8-Protein
Caption: As shown in Table **S1**  Supporting Information  Click here for additional data file
Genes (22): EIF3K PLEC UTP15 RCC2 WDHD1 MT-CYB FKBP2 SGPL1 NFS1 EWSR1 TMED2 ANXA2 NASP SF3A1 PCBP1 RAB7A TSN IFI30 LMNB1 NME2 KLC1 TBCA

Column: CTM2-12-e1013-s001.docx-8-Protein_1
Caption: As shown in Table **S1**  Supporting Information  Click here for additional data file
Genes (23): PSMD3 PPP6R2 CLU GRHPR HCFC1 GPN1 UBA1 PBK CNN3 PTBP1 PRDX4 RFC4 MYL9 IPO5 STRAP EIF3E ATP5PO UBE2M HCCS GCN1 CPNE3 SNF8 RAB5A

Column: CTM2-12-e1013-s001.docx-8-Protein_2
Caption: As shown in Table **S1**  Supporting Information  Click here for additional data file
Genes (25): COPS5 APOL2 EEF1G AIP ROCK2 MTX2 MTREX LDHA ATAD1 NQO2 TRIP12 RHOC UBA3 PRKDC PSMD1 WDR43 CCAR2 SSRP1 SCRN1 NMT1 GSK3A ABCF1 PLOD1 ANXA11 TPT1

Column: CTM2-12-e1013-s001.docx-9-Protein
Caption: As shown in Table **S1**  Supporting Information  Click here for additional data file
Genes (26): MATR3 PELO XPO5 SAR1B DDAH1 SND1 PTPA ACAA1 CYRIB COPA GSTP1 FDPS GBP1 TMED9 GANAB FAS SRSF7 PFDN1 MAK16 GTPBP4 PTGR1 CASP6 P4HB SUMF2 SUN1 GTF2I

Column: CTM2-12-e1013-s001.docx-9-Protein_2
Caption: As shown in Table **S1**  Supporting Information  Click here for additional data file
Genes (23): EFHD2 MEA1 HINT1 SNX9 XRCC5 ERH ARF1 TNPO1 PRMT1 KPNB1 LAMP2 MAPK1 EIF3C RPIA PPCS AP2M1 STAM2 DEK MTA1 WDR18 BCCIP WASF2 HNRNPD

Column: CTM2-12-e1013-s001.docx-9-Protein_3
Caption: As shown in Table **S1**  Supporting Information  Click here for additional data file
Genes (20): HAGH CSTF3 ALYREF SNRPD2 P3H3 NOP58 DCTD HNRNPL DDX23 FLOT2 PAFAH1B1 CALU GNPNAT1 TRAPPC14 CPSF6 FLNA PSMD9 AGPS CAPZB TES

Column: CTM2-12-e1013-s001.docx-10-Protein_1
Caption: As shown in Table **S1**  Supporting Information  Click here for additional data file
Genes (24): PPIL3 NOC3L HPRT1 NOL6 MYO6 CAP1 C6orf58 NIT2 SOAT1 EMD SUMO1 PARK7 EDC3 TPM3 AP1G1 CRK GNL3L TRIP6 EEF1A1 STX4 PA2G4 RHOG ACOT9 QSOX2

Column: CTM2-12-e1013-s001.docx-10-Protein_2
Caption: As shown in Table **S1**  Supporting Information  Click here for additional data file
Genes (22): LMNB2 H2AZ2 MAP2 GNAI3 OCRL NUP50 TKT FEN1 VDAC3 SLK ALDOA STAU1 NAA10 GET3 RBP2 PPP1R12A PGP GLRX3 IDE RBM27 NOP14 PVR

Column: CTM2-12-e1013-s001.docx-10-Protein_3
Caption: As shown in Table **S1**  Supporting Information  Click here for additional data file
Genes (20): CD81 CBX3 PRC1 ETHE1 SNX6 HSPA9 CRKL ARPC5 XRCC6 RSL24D1 DNM2 SCYL2 PUF60 USP9X RCN1 C1QBP ITPA PDIA3 POLR2B EEF1B2

Column: CTM2-12-e1013-s001.docx-11-Protein
Caption: As shown in Table **S1**  Supporting Information  Click here for additional data file
Genes (20): MIF HLA-B CHTOP APEX1 DDX5 VAPB STMN2 NUDT9 CTBP2 PDS5A EIF3F RTN4 RFC3 PABPC1 SRSF6 APMAP SPAG1 RHEB RRM1 GMPPA

Column: CTM2-12-e1013-s001.docx-11-Protein_1
Caption: As shown in Table **S1**  Supporting Information  Click here for additional data file
Genes (22): DHX29 MSH6 PDIA4 ACLY HNRNPK WBP11 PPIA RTF2 DHRS7 AHSA1 CUTA SRP72 RPL14 SF3A2 KIF2C HLA-C HINT2 ILF3 TIPRL DDX42 P4HA1 TPP1

Column: CTM2-12-e1013-s001.docx-11-Protein_2
Caption: As shown in Table **S1**  Supporting Information  Click here for additional data file
Genes (21): GPKOW ZC3HC1 FKBP4 CHP1 CPSF7 EEF1D LDHB UBE2O CSE1L DDX10 DMAC1 DPM3 H1-10 JAGN1 RAB14 TRIR EEF2 UBE2Z B3GALT4 CCDC6 TACO1

Column: CTM2-12-e1013-s001.docx-11-Protein_3
Caption: As shown in Table **S1**  Supporting Information  Click here for additional data file
Genes (29): NFKB1 PUS7 BMI1 PPP4R2 FANCI CWC27 STT3A IMPA1 DHCR7 RIDA ADK PTBP3 CSK RNF40 ARIH2 LBR LAMP1 IVD ORC4 SPAG5 ASH2L AGR2 SPCS1 SF3A3 WDFY1 SAAL1 RGS10 LAMC2 DCUN1D1

Column: CTM2-12-e1013-s001.docx-12-Protein
Caption: As shown in Table **S1**  Supporting Information  Click here for additional data file
Genes (12): GSPT2 MARK2 IL3RA ARF6 DCPS NUP85 DCUN1D5 HMGN1 NDE1 SMAP1 FNTA RBBP6
